Paper: PMC13655086
Gene lists read by software from the paper's tables and supplementary files (Rummagene). Names were converted to human gene symbols, whatever the organism studied; row order is not kept.

Column: Table1.xlsx-Table_S1-Unnamed_0
Genes (1484): AADAT, ABAT, ABHD12, ABHD6, ABHD8, ABLIM1, ABR, ACLY, ACSBG1, ACSL5, ACSL6, ACSS1, ACSS3, ACTL6A, ADAM11, ADAM12, ADAM23, ADCY2, ADCY8, ADCYAP1R1, ADD3, ADORA1, ADORA2B, ADRA2A, ADRB1, AFAP1L2, AFG2A, AHCYL1, AK5, AKAP12, AKAP5, AKAP6, ALCAM, ALDH2, ALMS1, ALOX5AP, AMIGO1, AMN1, AMPD2, AMPD3, AMPH, ANGPTL2, ANGPTL4, ANKRD13A, ANKRD29, ANKRD34A, ANKRD34C, ANKRD35, ANKRD37, ANKRD50, ANKRD9, ANKS1B, ANTXR2, ANXA11, ANXA3, ANXA7, APEX1, APLP1, APOE, AQP11, AQP4, ARC, ARF3, ARHGAP11A, ARHGAP11B, ARHGAP20, ARHGAP26, ARHGAP28, ARHGDIG, ARHGEF17, ARHGEF19, ARHGEF4, ARID3B, ARL5B, ARL6IP6, ARNT2, ARRDC3, ARSD, ART3, ARX, ASCL1, ASF1B, ASPA, ASPHD2, ASPN, ASTN1, ATG9A, ATOH1, ATRNL1, AURKA, AURKB, AVPI1, AXL, BAG3, BAMBI, BARD1, BARHL1, BCAN, BCAS1, BCDIN3D, BCHE, BCL2L11, BCL6, BCOR, BDNF, BEGAIN, BIN1, BIRC5, BKGD, BLMH, BMPER, BNC2, BNIP3, BRI3BP, BRIP1, BSN, BTBD10, BTBD3, BUB1, BUB1B, C12orf60, C14orf132, C14orf39, C14orf93, C17orf75, C18orf54, C1QTNF4, C3, C5orf34, C8orf34, CA10, CA11, CA2, CA8, CABLES1, CABP1, CABP7, CADM2, CADPS2, CALB2, CALN1, CAMK1, CAMK1D, CAMK1G, CAMK2A, CAMK2B, CAMK2G, CAMK2N1, CAMK2N2, CAMK4, CAMKV, CAMTA2, CAPN5, CARTPT, CASC3, CASKIN1, CBLN1, CBLN2, CBLN4, CBR1, CBS, CBX1, CBX2, CBX3, CBX6, CBX7, CCDC14, CCDC15, CCDC3, CCDC50, CCDC68, CCDC77, CCDC85A, CCK, CCKBR, CCL2, CCL3, CCNA2, CCNB1, CCNB2, CCND2, CCNE2, CCNJ, CD14, CD24, CD276, CDC20, CDC25A, CDC25C, CDC6, CDCA2, CDCA3, CDCA4, CDCA5, CDCA7, CDCA7L, CDCA8, CDK2, CDK4, CDK5, CDK5RAP3, CDK6, CDKAL1, CDKL2, CDKN3, CDS1, CDT1, CEND1, CENPA, CENPH, CENPI, CENPK, CENPL, CENPM, CENPN, CEP135, CEP152, CEP170, CEP192, CEP55, CEP70, CGNL1, CGREF1, CHCHD7, CHD5, CHD7, CHEK1, CHI3L1, CHL1, CHN1, CHODL, CHPT1, CHRDL1, CHST11, CHST14, CHST2, CHST7, CHSY3, CKAP2L, CKS1B, CKS2, CLDN1, CLDN10, CLGN, CLIP3, CLPTM1L, CLSTN2, CLSTN3, CLU, CLYBL, CMTM4, CMTM5, CMYA5, CNDP1, CNKSR2, CNNM1, CNTN1, CNTN2, CNTN3, CNTNAP1, CNTNAP4, COBL, COMMD3, CORO6, COX7A1, CPEB1, CPEB3, CPLX1, CPLX2, CPLX3, CPNE5, CPNE6, CPNE8, CPNE9, CRABP1, CRABP2, CREB3L4, CREG2, CRH, CRHBP, CRIM1, CRIP1, CRY2, CSF1R, CSGALNACT1, CSMD1, CSMD3, CSPG5, CSRP1, CSRP2, CST3, CTHRC1, CTPS2, CTSK, CTTNBP2NL, CTXN3, CX3CL1, CX3CR1, CXCL14, CYFIP2, CYS1, CYYR1, DAAM2, DACH1, DAO, DAP, DAPL1, DBF4, DBN1, DBNDD1, DBNDD2, DBR1, DCC, DCHS1, DCLK1, DCLRE1B, DCX, DCXR, DDAH1, DDAH2, DDN, DDX19B, DDX20, DDX31, DDX55, DEK, DEPDC1, DEPDC1B, DEPDC7, DHCR24, DHCR7, DHFR, DHX40, DHX9, DKK3, DLX1, DNER, DNM1, DNM3, DNMT3A, DNMT3B, DOCK10, DOCK3, DOK5, DOK6, DPH5, DPP10, DPP6, DPYSL2, DPYSL3, DPYSL4, DSG2, DSP, DTL, DTNBP1, DTX4, DUSP14, DUSP22, DUSP3, DUSP7, E2F7, E2F8, EBF1, EBF2, EBF3, EBPL, ECT2, EDN1, EDNRB, EEF1A2, EFEMP1, EFHC1, EFNB2, EFR3A, EFS, EGR3, EGR4, EHD2, EHD3, EIF4EBP1, EIF5A2, ELAC1, ELMO1, ELMOD1, ELMOD2, ELN, ELOVL4, ELOVL7, EMILIN3, EML4, EMX2, EN2, ENAH, ENDOD1, ENPP2, ENPP4, ENPP5, ENTPD3, ENTPD6, EOMES, EPB41L1, EPB41L3, EPDR1, EPHA4, EPHA5, EPHB1, EPHB2, EPHB6, EPS15, ERBB3, ERC2, ERLIN1, ERMP1, ESPL1, ETV5, EVI2A, EXO1, EXTL1, EYA2, EZH2, F2R, FA2H, FADS3, FAIM2, FAT2, FAT3, FAT4, FBL, FBLIM1, FBLN1, FBN2, FBN3, FBXL15, FBXL16, FBXO2, FBXO41, FBXO43, FBXO44, FBXO5, FEN1, FEZ1, FEZ2, FGF1, FGF12, FGF14, FGF2, FGFR2, FGFR3, FGL2, FHDC1, FIBIN, FIGN, FKBP7, FMNL3, FNBP1L, FNDC4, FOLH1, FOS, FOXD1, FOXF2, FOXM1, FOXO1, FOXQ1, FPR1, FREM1, FRMD3, FRMPD2, FRMPD4, FSD1, FSTL5, FUBP1, FXYD1, FXYD7, FZD2, FZD6, GABARAPL1, GALNT9, GAMT, GAP43, GARNL3, GAS2L1, GAS2L3, GAS7, GDA, GDF10, GEN1, GFAP, GFOD1, GFOD2, GFRA2, GINS1, GINS2, GINS3, GLDC, GLDN, GLI2, GLIS3, GLRX, GLUD1, GMEB1, GOLT1A, GPC2, GPC5, GPC6, GPD1L, GPM6B, GPR137B, GPR155, GPR158, GPR162, GPR22, GPR26, GPR37, GPR37L1, GPR83, GPRASP1, GPX7, GRAMD1C, GRB14, GREM1, GRP, GSTM3, GSTM4, GSTM5, GSTO1, GSTO2, GSTT1, GSTT2, GTF2IRD1, GTF2IRD2, GTSE1, GYG1, HABP4, HAPLN2, HAPLN4, HAS3, HCFC1R1, HCN1, HDAC11, HDAC2, HEATR6, HEPH, HERC6, HES6, HHATL, HIVEP2, HJURP, HK2, HLF, HMCN1, HMGB2, HMGB3, HMGCLL1, HMGN1, HMGN2, HMMR, HNRNPAB, HNRNPC, HNRNPF, HOMER1, HOOK1, HOPX, HOXA10, HOXA3, HOXA5, HOXA7, HOXC4, HPCAL1, HPCAL4, HPR, HS3ST2, HS3ST4, HS6ST2, HS6ST3, HSD11B1L, HSD11B2, HSD17B10, HSD17B14, HSD17B6, HSDL2, HSPA12A, HSPA2, HSPB3, HSPB8, HSPBAP1, HTRA1, HUNK, ICAM2, IDS, IFIT1, IFIT3, IFT81, IGF2BP2, IGF2BP3, IGFBPL1, IL17D, IL17RB, IL1RAPL1, IMPG2, INPP1, INSM1, INSM2, IPO4, IQGAP2, IQSEC1, IQSEC2, IRAK1BP1, IRF2BP2, IRS2, IRX3, IRX5, ITGB3BP, ITM2C, ITPKA, ITPKB, IVNS1ABP, JAKMIP1, JAKMIP2, JAM2, JAZF1, JPH1, JPH3, KBTBD11, KCNIP1, KCNIP4, KCTD15, KCTD16, KCTD4, KIAA0319, KIAA0513, KIAA1217, KIAA1586, KIF11, KIF14, KIF15, KIF18A, KIF18B, KIF1A, KIF1C, KIF20A, KIF21A, KIF23, KIF2C, KIF3C, KIF4A, KIF5A, KIF5C, KIFC1, KIFC2, KIRREL3, KIT, KL, KLC2, KLF11, KLF12, KLF15, KLF9, KLHDC8A, KLHL1, KLHL21, KLHL3, KLHL32, KLHL4, KLHL5, KLK6, KNDC1, KNTC1, KSR2, L3MBTL3, LANCL3, LBH, LBR, LCORL, LDB2, LDHD, LEMD1, LGR6, LHFPL3, LHPP, LHX1, LHX2, LHX4, LHX6, LHX8, LIMCH1, LIN28B, LIN7A, LIN7B, LINGO1, LIX1, LMF1, LMNB1, LMNB2, LMO3, LMTK1, LMTK3, LONRF2, LOXL1, LPAR1, LPAR4, LPL, LRCH1, LRFN5, LRIG3, LRP11, LRP1B, LRP4, LRRC2, LRRC3B, LRRC4C, LRRK2, LRRN1, LRRTM1, LRRTM4, LRTM2, LSAMP, LUM, LYN, LYPD1, MAB21L1, MAB21L2, MAD2L1, MAD2L2, MADD, MAEL, MAFK, MAG, MAK, MAML3, MANSC1, MAOA, MAOB, MAP1A, MAP2K1, MAP2K4, MAP3K10, MAP3K12, MAP3K5, MAP3K9, MAP4K2, MAP6D1, MAP7, MAP7D2, MAPK10, MAPK7, MAPK8IP2, MAPK9, MAPT, MAST2, MAST3, MAST4, MASTL, MATK, MBD6, MBP, MBTD1, MCC, MCF2, MCM10, MCM2, MCM3, MCM4, MCM5, MCM6, MCM7, MDC1, MDK, MED12, MEF2C, MEGF10, MELK, MERTK, MEST, MEX3B, MFAP2, MFAP4, MFNG, MGLL, MGP, MGST1, MICAL2, MKI67, MLC1, MN1, MND1, MNS1, MOBP, MOCS2, MORC4, MPPED1, MRAS, MRO, MRPL42, MSH6, MSI1, MT1E, MT1F, MT1G, MT1H, MT1M, MT1X, MT2A, MT3, MTA1, MTNAP1, MXRA5, MYB, MYBL2, MYLIP, MYO1B, MYO7A, MYT1, N4BP2, NAB1, NAGPA, NAP1L2, NAP1L3, NAP1L5, NAPEPLD, NASP, NAV3, NCALD, NCAM2, NCAN, NCDN, NCOA5, NDC80, NDE1, NDEL1, NDFIP2, NDP, NDRG1, NDRG2, NDRG3, NDRG4, NDST3, NEBL, NECAB1, NECAB2, NEGR1, NEIL3, NEK2, NELL1, NEUROD1, NEUROD6, NEUROG1, NFASC, NFE2L3, NFIB, NGEF, NHLH1, NHLH2, NICN1, NID1, NID2, NKAIN1, NKIRAS2, NKX2-2, NLGN1, NLGN3, NMNAT2, NMU, NNAT, NOB1, NOG, NOL11, NOL4, NOS1, NOS1AP, NOX4, NPAS2, NPAS3, NPAS4, NPL, NPM2, NPNT, NPTN, NPTX1, NPY, NRCAM, NRG3, NRIP3, NRM, NRSN1, NRSN2, NRXN1, NRXN2, NRXN3, NT5DC2, NT5DC3, NTF3, NTNG1, NTSR2, NUDT1, NUP107, NUP155, NUP160, NUP205, NUP37, NUSAP1, NVL, NXPH1, NXPH2, NXT1, OAT, OCIAD2, ODC1, OGDHL, OGFRL1, OIP5, OLFM1, OLFM3, OLIG1, OLIG2, ONECUT2, OPCML, OPTN, OSBPL1A, OSBPL6, OSTF1, OTUD7A, OTX2, OXCT1, OXR1, OXTR, PACSIN1, PAIP2B, PAK1, PALM, PAN2, PANX2, PAQR6, PAQR8, PARD3, PARD6A, PASK, PATZ1, PAX5, PBK, PBRM1, PBX1, PBX4, PBXIP1, PC, PCBP4, PCDH10, PCDH19, PCDH7, PCDH9, PCDHB10, PCDHB11, PCDHB15, PCDHB16, PCDHB2, PCDHB3, PCDHB5, PCDHB6, PCDHB7, PCDHB9, PCGF2, PCGF5, PCGF6, PCNA, PCOLCE, PCP4, PCP4L1, PCSK1, PCSK1N, PCSK2, PDE8B, PDGFC, PDIK1L, PDYN, PDZD4, PDZRN4, PEA15, PELI3, PENK, PEX1, PEX5L, PGAM1, PGAP1, PGCKA1, PGM2L1, PHACTR3, PHACTR4, PHC1, PHF14, PHF21B, PHGDH, PHTF1, PHYHIP, PHYHIPL, PIBF1, PID1, PINK1, PITPNM3, PKN3, PKNOX2, PKP4, PLCL1, PLK4, PLLP, PLP1, PLS3, PLSCR4, PLXNA3, PMAIP1, PMP2, PNKD, PNMA3, PNOC, PNPLA4, POLR3C, PON2, POU2F1, POU3F2, POU4F1, POU4F2, PRAME, PRC1, PRICKLE1, PRICKLE2, PRKD3, PRL, PRMT8, PRNP, PRPH, PRR18, PRRC1, PRRG1, PRRT3, PRTG, PRUNE2, PSAT1, PSD, PSD2, PSD3, PSMC3IP, PTCHD1, PTGDS, PTGS2, PTK2B, PTK7, PTN, PTTG1, PVALB, PXDN, QDPR, QSER1, R3HDM1, RAB11FIP4, RAB11FIP5, RACGAP1, RAD18, RAD51, RAD51AP1, RALB, RALYL, RAMP1, RAP1GAP, RAPGEF4, RASGRF2, RASGRP1, RASSF2, RASSF5, RASSF7, RBBP4, RBM11, RBM12, RBM15B, RBM28, RBM4B, RCAN2, RCAN3, RCC2, RCOR2, REC8, RECQL, REEP1, REEP2, REEP5, RELL2, REPS2, RFPL2, RFTN2, RFWD3, RGL1, RGR, RGS11, RGS4, RGS7, RGS7BP, RGS8, RHEBL1, RHOBTB2, RIMBP2, RIMS1, RIMS2, RIMS3, RIMS4, RIT2, RND1, RND3, RNF175, ROR1, ROR2, RORB, RPGRIP1, RPH3A, RPRML, RRAGD, RREB1, RRM1, RRM2, RSPH1, RTKN2, RTN4R, RTN4RL1, RTTN, RUNDC3A, RUSC1, RUSC2, RUVBL1, RXFP1, RYK, RYR1, RYR2, RYR3, S100A1, S100A16, S100A8, S100B, SAAL1, SALL1, SALL3, SAMD3, SAMD4A, SASH1, SASS6, SATB2, SCD, SCD5, SCG2, SCG5, SCRG1, SCRN1, SDC4, SEC14L2, SEC14L5, SEC61A1, SELENBP1, SENP7, SERGEF, SERINC3, SERP2, SESN1, SETBP1, SEZ6L, SFMBT2, SFPQ, SFRP4, SFXN5, SGIP1, SGSH, SGSM1, SH2D5, SH3BGR, SH3BGRL2, SH3GL2, SH3GLB2, SH3KBP1, SH3RF1, SHANK1, SHANK2, SHC3, SHCBP1, SHD, SHISA4, SHMT2, SHOX2, SHROOM1, SIN3A, SIPA1L1, SIPA1L2, SIRPA, SIX3, SIX6, SLA, SLC25A15, SLIT1, SLIT3, SLN, SMAD4, SMAD5, SMAP2, SMC2, SMC3, SMC4, SNPH, SNRPA, SNRPB, SNRPF, SNX32, SOCS2, SOHLH1, SORCS1, SORCS3, SOX10, SOX11, SOX2, SOX4, SOX8, SOX9, SP5, SPAG1, SPAG5, SPARCL1, SPATA2, SPEF1, SPMIP6, SPRY2, SPRYD3, SRBD1, SST, SSTR1, SSTR2, STAC2, STAG1, STAMBPL1, STAR, STARD4, STAT4, STIL, STK36, STMN4, STOML1, STOX1, STX1A, STX1B, STXBP1, STXBP4, STXBP5, STXBP6, STYK1, SV2A, SV2B, SVOP, SYN1, SYN2, SYNGAP1, SYNGR3, SYNPR, SYP, SYT1, SYT11, SYT13, SYT17, SYT2, SYT3, SYT5, SYT9, SYTL2, SYTL5, TAC3, TAGLN3, TCEAL2, TCEAL3, TCEAL7, TCF19, TCF3, TDG, TDRD7, TEAD2, TES, TF, THBS2, THBS4, THY1, TIA1, TIAM1, TIAM2, TIFA, TIGD1, TIGD2, TIMELESS, TJP2, TLCD1, TLN2, TM4SF18, TM6SF1, TMEFF2, TMEM125, TMEM130, TMEM132D, TMEM144, TMEM14A, TMEM151A, TMEM163, TMEM38A, TMEM39A, TMEM45A, TMEM47, TMEM97, TMEM98, TMOD1, TMOD2, TMPO, TMTC1, TMTC4, TNS3, TOLLIP, TOMM40L, TOP2A, TOX3, TP53, TP53I3, TP53INP1, TP53RK, TP53TG3, TPD52L1, TPH1, TPMT, TPPP, TPRG1L, TPRKB, TPST2, TRAF4, TRHDE, TRIM24, TRIM28, TRIM45, TRIM47, TRIM9, TRIP10, TRIP13, TRIP4, TRMT5, TROAP, TSHZ1, TSKU, TSPAN18, TSPAN33, TSPAN4, TSPAN6, TSPAN7, TSPAN9, TSPYL1, TSPYL2, TST, TTC28, TTC7B, TTC9B, TTK, TTYH1, TWIST1, TYMS, TYRO3, UBE2C, UBE2E2, UBE2S, UBE2T, UBL3, UCHL1, UGDH, UGT8, UHRF1, UNC13A, UNC13C, UNC5A, UNG, UPP2, USP1, USP46, USP49, UST, VAMP1, VAMP2, VASH2, VASN, VAT1, VAX2, VEZF1, VGF, VIP, VIPR1, VLDLR, VPS13A, VPS37B, VPS53, VSNL1, VSTM2L, WDHD1, WDR5B, WDR70, WDR76, WEE1, WFDC1, WFS1, WIF1, WSCD2, WWC1, XK, XPO4, XPO5, XPR1, XRCC5, XRN2, YAP1, YBX1, YEATS4, YPEL4, ZBTB10, ZBTB16, ZBTB26, ZBTB40, ZBTB47, ZBTB5, ZBTB6, ZC3H12B, ZFP37, ZIC1, ZIC3, ZIC4, ZIK1, ZKSCAN2, ZKSCAN4, ZNF117, ZNF124, ZNF135, ZNF140, ZNF146, ZNF195, ZNF217, ZNF219, ZNF22, ZNF253, ZNF260, ZNF268, ZNF280C, ZNF286A, ZNF3, ZNF300, ZNF311, ZNF320, ZNF365, ZNF367, ZNF397, ZNF423, ZNF43, ZNF462, ZNF492, ZNF501, ZNF510, ZNF536, ZNF548, ZNF558, ZNF559, ZNF561, ZNF581, ZNF586, ZNF606, ZNF608, ZNF616, ZNF618, ZNF627, ZNF649, ZNF662, ZNF669, ZNF677, ZNF700, ZNF704, ZNF74, ZNF764, ZNF766, ZNF780A, ZNF823, ZNF83, ZNF85, ZNF92, ZNF93, ZSCAN16, ZSCAN2, ZWINT

Column: Table4.xlsx-Table_S4-Gene
Genes (58): ADCY8, ANGPTL2, ASPA, BCHE, BTBD3, C12orf60, C14orf39, CALN1, CEND1, CHRDL1, CNTN2, DDX31, DOCK10, EIF5A2, EPDR1, ERLIN1, EVI2A, FBN3, FEZ1, FGL2, FSD1, GAP43, GTF2IRD1, HEPH, HIVEP2, HMGCLL1, JAM2, KLF11, LEMD1, LHX4, LRP1B, MAK, MAPK10, MTNAP1, NDP, NDST3, NEUROG1, NMNAT2, OTX2, PAQR8, PCBP4, PHGDH, POU3F2, PRL, RFTN2, RGL1, RPGRIP1, RREB1, SAMD3, SIX6, SOX2, STMN4, TMEM144, UGT8, VASH2, VAX2, ZNF311, ZNF462
